Paper: PMC3207936
Source: Rummagene, which extracts columns of genes from supplementary tables. Genes are given as human symbols even where the study used another organism, and not in the table's order.

Column: pcbi.1002223.s005.docx-0-Gene_symbol
Caption: analysis, 41 positively correlated and 12 negatively correlated with n-3-PUFA intake (Figure 2; Supplementary **Table S3**)  Results from sPLS of adipose tissue gene expression and components of recorded habitual diet. Diet-gene pairs passing the similarity threshold of 0.7 are shown.(DOCX)  Click here for additional data file
Genes (53): SRM AOC3 PLCL2 EEF2 ATP6V1G1 UROD GMPR2 ANXA3 GAA POLR2C APOBEC4 SDHB IDH3G ATP5MC2 BST1 ALG3 GALNT13 ALDH2 MGST1 ATP1A2 SMOX MTMR12 CMAS FUT3 GCK A4GALT POLN PTEN PRDX6 ADH5 CERK SAP130 ALDOA P4HB PDE1C PMVK MCEE TICRR AK1 NADK PRPS1 DHPS PGK1 PAPOLG ATP2B4 NEU1 NME6 GALNT16 MANSC1 TALDO1 FDFT1 CDIPT GGPS1

Column: pcbi.1002223.s007.docx-0-Gene
Caption: 96 gene correlations, 48 of which also correlated with plasma DHA (Figure 2; Supplementary **Table S5**)  Results from rCCA of adipose tissue gene expression and plasma cytokines, IVGTT measurements, prostaglandin and urinary isoprostane. Plasma marker-gene pairs passing the similarity threshold of 0.7 are shown.(DOCX)  Click here for additional data file
Genes (100): PLA2G4C ATP6V1G1 NDUFA2 NDUFB3 CEL ATP5MC2 PTGES3 SDHD GLA POLI ATP5F1A TPI1 NADK PRPS2 EEF2 AGPS HMGCL TALDO1 PTEN CMPK1 SPTLC1 MTPAP MGST1 ALOX5 DPYD PIK3CA PGK1 PAPOLA ATP5MC3 LDHB NDUFB2 PIP5K1A POLN ATP5PF DPM1 FDFT1 IMPA1 AK3 AKR1C3 PLCZ1 PHYH NDUFB4 NME6 GSTK1 PLA2G12A ALG5 ATP5PO CSAD ACP1 HADHB POLR3GL POLE4 AMPD3 PIGH SOAT1 SGMS1 GPAM ACADL ATP6V1B2 MANSC1 NDUFC1 PPCS NT5C3A GPX6 NDUFB5 FARS2 OXSM UXS1 UGP2 POLB NDUFA3 PCCB KLK1 GUK1 CPOX ACSL1 FH CYP4F12 CDO1 POLR1E ATP5F1E NUDT9 PAFAH1B1 A4GALT MGST3 CHPT1 ATP6V0E1 GFM1 SAT1 GALNT16 GGPS1 NDUFS4 PFKFB4 NDUFB1 ATP6V1E1 ATP2B4 BLVRB UAP1 PAFAH1B2 LTA4H

Column: pcbi.1002223.s006.docx-0-Gene
Caption: acid and EPA correlated most strongly with adipose tissue gene expression (Figure 2; Supplementary **Table S4**)  Results from rCCA of adipose tissue gene expression and plasma fatty acids, lipids and apolipoproteins. Plasma marker-gene pairs passing the similarity threshold of 0.75 are shown.(DOCX)  Click here for additional data file
Genes (174): ATP5F1B PIKFYVE DLD PLCZ1 POLR1D POLI CERK TKTL2 MCEE CDS2 EEF2 POLQ CEPT1 GLUD1 NDUFB2 NARS1 KMT2C PSPH ATP6V1D GSTO1 UXS1 GCK ATP5PF HMGCR ENTPD6 SUCLA2 NDUFB5 FDFT1 SMOX POLR2C MGST3 GYS2 LTC4S GALNT13 NADK UGP2 LDHB MGAT2 NUDT9 NDUFB8 ARSD KATNAL1 PHYH SCP2 LTA4H PIK3C3 CHPT1 ADSS2 ALDH3A2 FUT3 NSD2 MLYCD PAPSS1 ACSL1 IARS2 NDUFB1 DUT AOC3 CDIPT NDUFS4 SAT2 CYP4B1 PPCS EEF1A1 AK3 PIK3CA NDUFA12 ATP5PO CTPS2 NDUFA6 MAOA UROD BPGM MGST1 CEL CSGALNACT1 DPM1 ATP5F1C DDA1 SETD2 PIGF GGPS1 ATP6V0E1 PAFAH1B1 KMT2E OAT SUCLG1 SAP130 TALDO1 FARS2 CDO1 FH NDUFB3 PGK2 SAT1 POLR1E POLR3GL PDHX GNPAT SPTLC1 PAPOLA PIP4K2A ALG3 SDHB PMVK NDUFB9 ATP6V1E1 PRDX6 CMAS TAF9 ATP5MC3 ATP5MC2 GPAM ACAT1 GMPR2 PLCL2 PIP5K1A CYP4F12 PTGES3 GSTK1 HMOX1 SDHD BLVRB GSS HADHB A4GALT PRPS1 NDUFA2 BCKDHB GNPNAT1 OGA GAA GPD1 PIGH ATP6V1G1 OXSM ATP6V1G3 DGKA TENT4A MAT2B GALT GSTP1 PTGR1 APOBEC4 DDOST HSD17B4 ATP9A PGK1 ATP2B4 CMPK1 HARS2 ATP5F1E AGPS PYGL MTFMT ASAH1 LAP3 KARS1 ATP6V1G2 NSDHL KANSL3 PECR POLB ACP1 LPL PLA2G5 POLN SUCLG2 HEXB NEU1 ALDH2 ADH5 ATP5F1A DPYD

Column: pcbi.1002223.s009.docx-0-Node1
Caption: 24 paths of maximum length three leading from ten of the n-3-PUFA-sensitive genes (supplementary **Table S7**)  Paths detected by applying network analysis algorithm to test muscle tissue dataset (GEO accession GSE474).(DOCX)  Click here for additional data file
Genes (10): IDH3G SAP130 NME6 EEF2 CDIPT GAA CERK ANXA3 ALDOA MTMR12

Column: pcbi.1002223.s009.docx-0-Node2
Genes (10): HK1 GOT1 POLE3 PIP5K1C EEF1A2 ALDH6A1 PIK3C3 NME6 PLPP3 ADH1B

Column: pcbi.1002223.s009.docx-0-Node3
Genes (23): RRM1 PIKFYVE POLR1E ACAA1 DNM1L ALDH7A1 PKM ADCY2 UGCG GFPT1 TKT PIK3CB PIK3CA GFPT2 TRDMT1 ALDH9A1 PFKFB3 SGMS1 GPI ALDH1A3 ALDH3A2 POLR3K EPRS1
